Paper: PMC13251362
Source: Rummagene, which extracts columns of genes from supplementary tables. Genes are given as human symbols even where the study used another organism, and not in the table's order.

Column: mbio.00329-26-s0002.xlsx-Mutu1_1850-Unnamed_0
Genes (1207): RPL31 ANKRD34C RARA ARID3A RANBP1 CDCA4 HNRNPK PIF1 RBM6 BRD4 USP19 HMGN5 SRM FAM111A SERP1 GET3 RGS16 RPS12 BTBD9 CDCA5 LSG1 METRNL COMMD6 CAPNS1 TMEM229B RPL22L1 MT-CYB SEL1L GLCCI1 RPS6 OGT RUVBL2 STK40 RRM2B NAP1L4 MYL6 BTBD7 PSD4 UFM1 RPL7 PHPT1 GLYR1 CPED1 L2HGDH NUP107 ANK1 C11orf24 VRK1 TSPAN17 SDF2L1 R3HCC1L ERGIC1 SARS2 DENND5B PLXND1 VAV1 BUB1B CCDC71 MCFD2 ARHGAP19 RIPK1 NDUFB7 PNPO CENPH ASPM NFE2L1 TMPO HNRNPH3 TMEM131L SLC48A1 TRPC4AP SLC4A7 FAM81A ZDHHC12 LRP10 CKS1B PPM1G ACSS1 NSD2 HMMR PXK PRRC2C TMEM127 ACYP2 WNT5A TM9SF2 HMGB2 RPS19BP1 TRIM25 FTL RBFA LRP1 CYTH1 SYS1 LCMT1 CSNK1D ARL6IP6 TMX4 RPL7L1 RRP9 RASSF3 VSIR GPATCH3 TOLLIP ISG20L2 WDR77 TMEM248 PYGB PRDM15 CNPY2 DMWD MRPL54 PRR11 DYNLL1 PSRC1 REEP5 MT-ND1 CD27 SPPL2B SUSD6 AURKAIP1 TOP2A RPS3A PSKH1 SMPD1 NOL9 CHD3 ATP6V1G1 SMC2 BCL6 ZMIZ1 HNRNPH1 RPL13 GUK1 FANCG PRMT2 FGR SETD1B SSU72 KIF18B KLRG2 ZNFX1 ANP32B SF1 ECH1 MKI67 RRM2 MAP3K20 ADA SOX4 S100PBP C6orf62 ATXN2 NCAPD2 MEGF8 DNMT1 ESYT2 CHLSN LYN DLGAP5 PFKP HADH TPT1 BRME1 ARPC4 NDUFAF8 CCDC88C CCNB2 SYNE2 RNF41 PPIE VPREB3 TASOR PPDPF TMEM205 HSP90AB1 SETD5 CPNE5 HSP90AA1 CIRBP GAK RRN3 SACK1D PPIL2 PYCARD ARHGAP35 MDM2 PLEK VNN2 TRIB3 RALGPS1 C20orf96 SMC1A RPS8 TIMM13 SOD1 RRS1 HSP90B1 DONSON HEXA PCLAF CSTA ALDH5A1 RPL30 NOP53 ZNF419 SRGN CDKN2A MSH6 CD70 LPP LARP1 RPL10A NDUFAF3 LMAN2 MATN4 HSPA13 SNRPD1 SNRPA EMC7 DIAPH1 KCTD7 CD40 SNX17 SCAND1 RHOA MYEOV RTN3 FAM217B FAAP20 MBD3 NKTR PBK KRCC1 ASZ1 CIAO1 FAAP100 RPS7 GMNN PRNP RFC3 HMGCS1 SKIC2 MMS22L TMEM129 TCERG1 RBM38 SSNA1 PPP1R15A MTHFD2 ARPC5 COL1A1 MAX MAT1A METTL26 DDOST CLDND2 AKIRIN1 COPE POLR2I THRA TTK GABARAPL2 LBR DNAJC16 ABHD8 MRPL16 TPD52 C1orf122 ERH WDR46 LIG1 MCL1 CHAC1 SLC2A5 ATF5 NRGN MAP2K2 HAUS1 SRPK1 SRPRB IMPA2 GTSE1 ARF3 CYP4V2 CYP20A1 RPL37A CCDC88A ATXN7L3 TTYH3 SDHAF4 IL19 PHF23 CCDC32 CDC42EP4 AMPD2 TLR10 RABL6 NFIA NDC80 AP2S1 RPL22 PRPF6 TOR4A EMP1 STXBP6 MESD MXD4 TSPAN3 PCNA MDH1 RPL37 MRPL12 TAF5 SRSF6 SEC61G NUF2 PLEKHA4 RBM14 DCTN5 LDLRAP1 ERN1 AKR7A2 POLQ LY6E CHEK2 BID PHF19 BUD13 CNDP2 UHMK1 CLASRP UBE2M RBM15 KLF16 FAM110A EML2 NCSTN MT-ND5 FAM120AOS CCDC18 PDE2A MYBL2 RDM1 PPCS ZNF580 AP5Z1 RPLP2 SSR3 TEF EIF4G1 CBX6 CYTIP SLC12A2 SLC7A1 OCIAD1 KLF6 APOL6 AP1S3 KIF22 XBP1 LOXL2 RPL4 CTBP1 DMAP1 SGMS1 QPRT CDC45 EIF4G2 ELOB RPL18 SNRNP48 SLC39A14 SRRM1 YLPM1 FXYD5 TIFA PREX1 HNRNPDL RRM1 SERBP1 ABCB9 TNFRSF14 KDM6B PPP2R2A C12orf57 FANCB RNPEPL1 RPL23 FBXL17 MRPS34 SYTL1 EHD1 BLOC1S2 TSNAX MFNG CNTNAP2 KLHDC7B CKAP5 TERT RPL8 ORC1 TCOF1 HIPK2 ZMPSTE24 SARAF MZB1 IQCB1 FBXO46 MICAL3 SRP19 CHL1 FANCD2 RPS19 MAP7D1 ARFRP1 HOXC6 PSAP SNF8 POLA1 CEP152 ZGRF1 ZNF91 EIF4A3 NIBAN3 RAB22A ZNF428 PSIP1 TMEM259 RFWD3 MTF2 PLXNA1 CPAP PHF20L1 NABP2 CDCA8 RPL39 MAN1B1 NCALD MRE11 SLC35E3 MT-ND2 CD53 PRPF19 LSM4 RAD51AP1 EDF1 PLAC1 VCAM1 PDE7A PLD3 TERF2 SUGP2 SDF4 SLC2A11 MFAP4 TBC1D1 ZP1 TENT5C RPL11 HMGXB4 LAMP1 RMI2 RFC5 RRP36 STK32C TACC1 ACBD7 NEDD1 DAP ZNF106 PPP4R3B UBC AP3D1 NAGLU HILPDA XXYLT1 PMEPA1 COX7A2L KANK1 EIF2AK3 CHAF1A LSP1 NOL6 LDHA SAT2 PRPS1 MBNL1 POLH SUPT16H PAG1 SSR1 CCNA2 DTNBP1 MME CFLAR RRBP1 SEC61A1 RCC1 ARL8B CHEK1 ADI1 CYB5A BANK1 CLSPN CENPF LMNB1 CENPB NASP SEC11A GINS1 CYFIP2 ABI1 SPRED2 OSBP2 RAD51B HERPUD1 ZNF787 PIK3C2A HELLS SDSL TMEM192 TM7SF2 HGSNAT RPS15A ARRDC3 TRMT61A PAPSS1 TFRC COX8A WDR76 JCHAIN C12orf75 RLF CARHSP1 PIM1 BBC3 AURKB TMEM150A ISG20 BMP7 DUSP5 RPA3 IRAG2 RPL32 PTBP3 RBKS ARHGDIB CIT KIF2C KRT19 PPP1CC UTP14A BRPF3 PPP1R12C MIDN COL3A1 SAE1 DDIT4 WASF2 SSR2 MED8 EIF3G ARF4 ORMDL1 LDLR TMEM70 WDR90 MIS18BP1 XKR6 DERA RNH1 MCRIP1 INCENP KNSTRN NUP62 IMP4 LCK BPGM SSBP2 HNRNPL SEPHS1 YEATS4 RPS4X HNRNPU PMS1 NUGGC PAPLN PDPK1 HNRNPR TGFBR1 TMED9 ARPC5L E2F4 BUB1 INKA1 RPS23 ORC6 RPL28 NCAPG RPL26 KDM4B SKP2 RASGRP1 ANLN RPLP1 ANKRD13A C19orf47 NEK9 SPDL1 PHF3 HMGA1 CMTM6 ZKSCAN1 RFC1 DHCR24 REX1BD HNRNPA1 SLC35B1 ZNF318 ENO1 SLC35B2 HPS4 POC1A TFEB CCDC34 FAM174C DSCC1 DUS1L KHDRBS1 CEND1 RPP40 ETFB TMTC4 EHMT1 RBBP7 IZUMO4 WDR4 DEK P4HB OSBPL10 CTBP2 CCN2 RPL7A ESPNL DCK TPX2 ATAD2 UBE2T ITGB3BP MYBL1 CCNB1 RPS27 R3HDM4 KCTD20 MT-ATP8 SCARB1 CBX8 SGTA MCM6 IPO5 GSDME DESI1 H4C3 E2F8 FOXK2 PDCD4 SLC43A1 CD38 ALKBH7 C15orf62 TRMT6 CKS2 LONP1 PEX16 KIF14 MIDEAS PHLPP1 ST6GALNAC4 FRMD5 TRMT1 PIGM PIGQ SBF1 NFATC1 PKM CTU2 ST3GAL1 FDFT1 FSD1 RPA1 CDKN3 MTUS2 CTDSPL2 MT-CO3 DTL TRIM28 ARFGAP1 GRN ERAP2 RPN2 CCDC6 NCKIPSD TACC3 GOT2 RPL27 WEE1 RFXANK DNAJC19 SETD7 EPCAM STIP1 PPT1 TMEM208 RBX1 KDELR1 ZFAND3 PTTG1 ODC1 HM13 BCL2L12 ATXN2L CCNF TMSB4X RIC1 PTK2B RPUSD3 NUCKS1 MYO1E NSMCE1 NDUFA13 ATP6V0B BRI3 TSC22D3 TRAM1 RPL15 NR2F6 QTRT1 SMG9 CDC7 YKT6 NEK2 EEF2 CETN3 SYNRG CDK2AP2 ISCU ST6GAL1 COTL1 MTHFR TGOLN2 ALDH16A1 MPZ RPS20 SLC5A3 LIMD2 ATF4 BARD1 CCP110 STMN1 SHISA5 MICOS13 EIF5 ZNF316 NDUFA3 VOPP1 TERF2IP UBFD1 SOX2 CHPF RPLP0 DHX37 H1-2 GPR78 TNFRSF13C MYDGF TSEN15 ARMC5 ZNF552 MT2A OSTC TMEM147 RPL19 CORO7 DSTYK DNAJB9 TNPO1 UBR5 ARHGEF10L TTF2 SPAG9 SLC43A2 SELENOS CTDSP1 PTCRA POLD3 SMIM12 PES1 ADA2 LYL1 RELB ECHS1 B4GALT1 SNAPC3 PPIF TCL1A HSPA5 PELI1 SCAP ATP5F1D PPP1R16B HMGXB3 IDH2 MAST2 ZDHHC3 CENPE TTPAL PMM2 MARK2 SUPT6H ELOVL5 RASGRP3 DDX41 UPF1 CDC6 TOMM40 NUDT8 NLRP11 DUT ELAVL1 GNB1 DGCR2 POLR2J POFUT4 KCTD17 RPS11 CAMK2D B2M USO1 SAAL1 PRIM1 CDK5 SLC61A1 CISD2 FAM53B SEC23B MCM4 RUVBL1 LRR1 AKR1B1 SMC4 CD180 PAOX DUSP2 TOMM22 INSIG1 PM20D2 DBI ATG16L2 SLC33A1 BACH2 MRPL1 MCM5 RGS19 TRIM35 CCDC69 TCF25 RAB11FIP4 LRRC2 TMEM9B KLHL42 BIRC5 GSS MAD2L1 NCAPH CDK1 KIF3A POLE2 NCOA5 KIAA2013 CDC25C ARPC3 SETD3 RPS14 MPC1 CCDC88B GFUS ASXL1 RARS1 PTGER4 CALM2 TIMM10B ANKZF1 ATP6V0D1 A2M ZCCHC7 VEGFA LNPEP MIEF1 SLC35E1 TRABD LUC7L3 CNTRL TMEM106C POU2F1 CDC34 RWDD1 ANP32A HHEX TPM4 SOX5 HAUS8 DNHD1 NME4 SFXN1 PRKAR1B ZC3H6 DCAF16 BEX3 MAF COX18 IL10RA RER1 POU2F2 CANX CRACR2A LSM11 TPD52L2 MT-ATP6 GPI RPL18A ELOVL3 RPL27A CDCA7 E2F1 BLCAP CCPG1 CTSD CDK5R1 RAPGEF1 GRK5 SESN2 XIAP URB1 UBXN6 COX17 STIM2 DNAJB11 RPL36 VPS18 MS4A1 RIF1 LAPTM5 RGS13 GLO1 DEPDC1 KMT2E FAU DHX15 TMEM250 NME3 TCF4 C6orf89 ZDHHC24 PCNT RFC4 AURKA MFHAS1 RPS4Y1 APMAP RPS26 MEF2A HMCES CTNNAL1 ATP5MC2 PCYT1A RBBP4 EIF1 USF2 VIM H2AZ2 PPP1R13L SAT1 HNRNPC H1-5 TJP2 TSC22D4 RABGGTB EIF5A ACOT7 FHOD1 TLE3 ITPR1 ATMIN CENPU USP7 RIMS3 CDK2 SLC7A5 FANCA NELFB GCSAM PRKDC EIF3B AHCYL1 GGA2 KIF18A SUB1 TK1 ABCF3 DYNLL2 LCOR SNRPB2 TUBA4A ATAD5 LDB1 MCRIP2 AKNA CDV3 CD86 FANCI WDR54 DYNC2I1 TFDP2 GPER1 SHCBP1 NDUFC2 GSE1 UBQLN1 SAMHD1 CHCHD10 NPEPPS EZH2 IL23A FCRLA FXR1 PARP2 NCAPD3 RMDN3 ATP6V0E1 ADNP CAMP RALGDS KIF21B MT-CO1 GNS UCK2 POU2AF1 RHBDD3 KBTBD8 PRKAR2B CCNG2 MLEC ZNF865 SP1 DNPEP MARCKS CAT DNA2 RNASEH2C CD19 SETDB1 NDST1 C19orf25 P4HA1 MPHOSPH9 EXOSC9 CD79B BIRC3 NBPF1 AUP1 HTT FPGS CIAO3 ETFA TMUB2 KIF15 MCM10 TAPT1 CHMP1A POGZ SEPHS2 TAGLN2 ERGIC3 PLEKHJ1 PRC1 RSRC2 MSN ESPL1 OXCT1 SRF NEURL1B MED16 TSSC4 PRKACA MTDH DNASE2 RPS18 PTMA ILF3 FASTK DDX11 UBE2C RHOT2 MLST8 SLC4A8 NRBP1 THG1L PRKAR1A PREPL PRKAR2A BCAS2 ATP2A3 NPTN SLC38A10 TNIP1 NCLN RAD21 HACD2 TSPAN14 DDB2 SPARC B4GALT7 TUBG1 SEC11C ANTKMT THAP7 NR2C1 IKZF3 EEF1B2 MIA2 DNAJC5 UROS MIS18A XPO1 TOP2B ADAM8 SLC2A3 FAM162A NMU THOC2 CREG1 SSR4 WSB1 IVNS1ABP MCM7 SLC26A11 RPS27L CLIP1 TYSND1 NIFK CCND3 HPRT1 ABCF2 USP40 CTSZ RPS21 MORF4L1 BRCA1 ZNF444 BTG2 ALG2 CSRNP2 SLC12A9 HSPA8 SPNS3 IGLL1 SNTA1 TNFAIP2 SLC44A1 DDX54 UNG NFX1 TRAPPC6A UBIAD1 LYPLA1 ORAI2 CEBPB CDKN2C TFDP1 ZNF37A B4GALT3 TMEM107 KIF20B DDX49 DDX17 MRPS27 UBE2Q1 ARID2 UBE2J2 MAN1A2 ADRM1 PABPC1 EIF3A NEIL1 CHCHD2 LPCAT4 RPS13 KNTC1 MCM3 FXR2 POLE SNX22 MAFG NDUFA11 RACK1 GOLGA3
